Paper: PMC10611291
Gene lists read by software from the paper's tables and supplementary files (Rummagene). Names were converted to human gene symbols, whatever the organism studied; row order is not kept.

Column: vaccines-11-01561.nxml--Cytokine_Gene
Caption: The results of the RT-PCR array are summarized in Figure 1 and **Table 1**  Effects of poly(I:C) stimulation on cytokine RNA transcripts in chicken macrophage cell line HD11. Numbers represent fold upregulation relative to sham-treated control cellsCCL1CCL4CCL5CSF3IFNGIL1BIL8IL6IL12BCSF2TNSF13B (BAFF)
Genes (10): CSF3, CCL5, IFNG, CCL1, IL6, IL12B, CSF2, CXCL8, CCL4, IL1B
